Paper: PMC10827656
Source: Rummagene, which extracts columns of genes from supplementary tables. Genes are given as human symbols even where the study used another organism, and not in the table's order.

Column: 41380_2023_2184_MOESM5_ESM.xlsx-GO_molecular_function-Genes
Genes (28): PLAT, HEPH, TNNT2, HBB, KIF5A, PDE4A, SLC38A2, MGST3, P4HA3, S100A13, SLC4A10, PSMC1, ETV5, DOT1L, ADK, KIF5B, HSPB1, LFNG, MAP2K6, VEGFA, SMO, AOX1, B4GALT1, SNRPA, CORT, LINGO1, CYLD, MAG

Column: 41380_2023_2184_MOESM6_ESM.docx-1-Gene
Genes (10): EIF4A3, B2M, PCBP2, SNRPA, ALYREF, PCBP1, LSM4, PTBP1, SF3A2, SNRPB

Column: 41380_2023_2184_MOESM6_ESM.docx-4-Gene
Genes (8): SNRPA, LSM4, ALYREF, SF3A2, PCBP2, SNRPB, PCBP1, PTBP1
